Paper: PMC11228667
Gene lists read by software from the paper's tables and supplementary files (Rummagene). Names were converted to human gene symbols, whatever the organism studied; row order is not kept.

Column: mmc3.xlsx-Discover_cohort-Unnamed_1
Genes (153): A2M ACAP1 ACTA2 AGR2 AIF1 ALOX5AP ANXA1 BCL2A1 BGN C11orf96 C19orf33 C1QA C1QB C1QC C1R C1S CALD1 CAV1 CAVIN1 CAVIN2 CCDC80 CCL5 CD14 CD2 CD37 CD3D CD3E CD52 CD68 CD69 CD7 CD74 CD79A CD79B CEACAM5 CLDN3 CLDN4 CLDN5 CLDN7 CLEC14A CLU COL18A1 COL1A1 COL1A2 COL3A1 COL4A1 COL4A2 COL6A1 COL6A2 COL6A3 CORO1A COXFA4L2 CPA3 CRIP2 CXCL14 CXCR4 CYBB DCN DERL3 DNAJB9 ECSCR EGFL7 ELF3 ENG EPCAM EVL FBLN1 FCER1G FCGR2A FCRL5 FKBP11 FXYD3 GATA2 GNG11 GZMA HCST HERPUD1 HLA-DMA HLA-DPA1 HLA-DPB1 HLA-DQA1 HLA-DQB1 HLA-DRA HLA-DRB1 HPGD HPGDS IGFBP5 IGFBP6 IGFBP7 JCHAIN KIT KLRB1 KRT18 KRT19 KRT8 LAPTM5 LCK LGALS4 LIMD2 LST1 LTB LTC4S LUM LYZ MGP MMP2 MNDA MS4A1 MS4A2 MS4A6A MS4A7 MYL9 MZB1 NCOR2 NOTCH3 PDGFRB PHGR1 PIGR PIM2 PLVAP POU2AF1 PTPRC RAC2 RAMP2 RAMP3 RARRES2 RGS1 RGS13 RGS2 RGS5 S100A14 S100A9 SAMSN1 SEC11C SLC18A2 SMIM22 SPARC SPARCL1 SPI1 TAGLN TENT5C TMEM54 TNFRSF17 TPSAB1 TPSB2 TSPAN1 TSPAN8 TYROBP UBE2J1 VPREB3 VWA5A VWF XBP1

Column: mmc4.xlsx-Sheet1-Table_S3_The_feature_gene_list_of_seven_expression_meta-pragrams_related_to_Figure_2E
Genes (68): ACP1 ALYREF AP2S1 ARL6IP1 ATAD2 BIRC5 BRI3BP CBX3 CCNB1 CCNB2 CDC20 CDK4 CDKN3 CENPF CKS2 DCTPP1 DEK DNMT1 EEF1E1 EIF4EBP1 GGCT GTF3A H2AZ1 H2AZ2 H4C3 HELLS HMGA1 HMGB2 HMGN2 HNRNPA3 HNRNPAB HNRNPD IDH2 KPNA2 KPNB1 LSM2 LSM4 MCM7 MRPL14 MZT2A MZT2B NASP NME1 NUCKS1 PCLAF POLD2 PRELID1 PTTG1 RAB5IF RANBP1 RRM1 RRM2 SIVA1 SLBP SLC25A39 SLC25A5 SMC1A SRM TK1 TMEM106C TMPO TUBA1C TUBB TUBB4B TYMS UBE2S UCHL3 YBX1

Column: mmc4.xlsx-Sheet1-Unnamed_1
Genes (65): AMN AQP3 ATOH1 BACE2 BCAS1 BEST2 CAVIN3 CDC42EP5 CKAP4 CLCA1 CLDN7 CREB3L1 DEFA6 ENTPD8 EPHB3 FAM3D FCGBP FXYD3 GALE GLRX GMDS GSN HDLBP HLA-A HPCAL1 ITLN1 ITM2A KLK1 L1TD1 LRRC26 MT-ND4L MUC2 MUC4 NPDC1 NQO1 QSOX1 RAP1GAP REP15 RETNLB RNASE1 S100P SCNN1A SERPINA1 SH3BGRL3 SLC44A4 SLC4A7 SLITRK6 SMTN SPDEF SPINK1 SPINK4 ST3GAL4 ST6GALNAC1 STARD10 SYTL2 TFF1 TFF3 TSPAN1 TSPAN13 TXNDC17 WDR24 WFDC2 WNK4 XBP1 ZG16

Column: mmc4.xlsx-Sheet1-Unnamed_2
Genes (78): ACAT2 ARLN ATF4 ATP5F1B ATP5F1C ATP5IF1 ATP5PB ATP5PF CD9 CDC42 CHCHD10 CISD3 CMPK1 COX4I1 COX5B COX6A1 COXFA4L3 CSTB DBI DDT DHCR24 DHCR7 DSTN EBP ECH1 EIF1 EIF4A2 ENO1 FABP1 FDFT1 FDPS GAPDH GPI GPX4 HMGCR HMGCS1 HMGN1 HSPA5 IDI1 INSIG1 LAMTOR4 LDHA MANF MDH1 MGST1 MGST3 MIF MSMO1 MTDH MYDGF NDRG1 NDUFA2 NDUFA3 NDUFA9 NUPR1 OST4 P4HB PGK1 PHGR1 PRDX2 PSMB1 PSMB3 RBCK1 RPL23A SCD SERF2 SNX3 SQLE SRP9 SUCLG1 SUMO1 SUMO2 TMEM141 TPI1 UQCR11 UQCRC2 UQCRQ VDAC2

Column: mmc4.xlsx-Sheet1-Unnamed_3
Genes (76): ACADVL ACHE ACTR2 AGPAT2 ALDOB AOC1 APLP2 APOBR ATP1B1 ATP1B3 BIRC3 CA2 CA4 CAPNS1 CAST CD151 CDA CDH17 CDHR5 CEACAM1 CEACAM5 CEACAM6 CEACAM7 CES2 CHP1 CKB CLCA4 CLIC5 CTSD EPB41L4B EPS8 ETHE1 FKBP1A GNA11 GOLM1 GRN GUCA2A HSD11B2 HSPB1 ISG20 KRT20 LGALS3BP LIMA1 LRP1 LSR MDK MS4A12 MUC12 MUC13 MVP MXD1 NT5C3A OAS1 OASL OS9 PAPSS2 PLAC8 PLSCR1 PRAP1 PRSS8 PTP4A1 RSAD2 SAMD9 SELENOP SLC26A2 SLC26A3 SLC44A1 SLC9A3 SORL1 SPATS2L ST14 TDP2 TMPRSS2 TNFSF10 TRIM31 TST

Column: mmc4.xlsx-Sheet1-Unnamed_4
Genes (84): ADAR BST2 BTN3A2 C1QBP CCDC57 CCL20 CD44 CD81 CEBPD CGAS CHCHD1 CIMAP1B COMT CXCL1 CXCL2 CXCL3 DNPH1 EIF2AK2 EIF5A ENC1 EPSTI1 ETV7 EXOC3L1 GAR1 HLA-B HLA-C HLA-E IFI16 IFI27 IFI35 IFI44 IFI44L IFI6 IFITM1 IFITM3 IMP3 IRF9 ISG15 LAP3 LGALS9 LRATD1 LY6E MTHFD2L MX1 MYC NCOA7 NFKBIA NMI NT5C OAS2 PARP10 PARP14 PARP9 POLR2F PRSS21 PSMB8 PSMB9 PSME1 PSME2 RABGGTB REXO2 RPAIN RPS19BP1 RTP4 SAMHD1 SERPING1 SHISA5 SLC12A2 SLC15A3 SLC25A28 SNRPD3 SNU13 SOD2 SP110 STAT1 SUPT4H1 TAP1 TGIF1 TP53 TPM1 TRMT10C UBE2L3 UBE2L6 ZFP36L1

Column: mmc4.xlsx-Sheet1-Unnamed_5
Genes (71): ADAMTS1 ALDH1A1 ANXA5 AQP1 ARID3A CCDC85B CCN1 CCN2 CEBPB CFDP1 CIAO2B CKS1B CLDN1 CLDN3 CORO1A COX19 CTNNBIP1 DCLK1 DEPTOR DHRS7 EMC9 FABP3 G0S2 GCNT1 GOLT1A H2AJ HMGA2 HNRNPH3 IGF2 IL2RG KCNN4 MED10 MIA MIMS2 MRPL52 MYBL2 MYL9 NCAPD2 NOSIP PCP4 PFDN6 PHGDH PKIG PLK1 PRKDC PSME3IP1 PTPRO QPRT RANGAP1 RGS10 RHEB RNASET2 SAPCD2 SERPINA10 SH3BP4 SLC39A4 SMIM24 SMOC2 SORBS1 SPRY1 SYAP1 SYT7 TGFBR2 TIMM13 TIPE1 TUBB4B UBALD2 UBE2C UBE2R2 ZCCHC24 ZNHIT1

Column: mmc4.xlsx-Sheet1-Unnamed_6
Genes (74): ADAM15 AGR2 AGR3 AIM2 ANXA13 APOE ARHGAP27 ASS1 BCL2L1 C19orf33 C1QA CAVIN1 CCND1 CD40 CD63 CD7 CD74 COL9A2 COPG1 CREB3L4 CRIP1 DAP DEGS2 DLL1 DPP4 ELAPOR1 ESYT2 FAM167B FLNA FOSL1 FSTL3 HDLBP HES4 HLA-DPA1 HLA-DRA HLA-DRB1 HPCAL1 ITGB4 KCNJ3 KLK1 KLK10 KRT16 LAMB3 LRRC8A MAFK MDFI MEGF6 NIBAN2 NPDC1 NPSR1 NR2F1 NT5E NXPH4 PDLIM7 PI3 PLAAT3 PLAAT4 PPP6R1 RAC3 RAP1GAP REG4 SACK1H SH3BGRL3 SLC39A7 SMAD9 TAP2 TIMP1 TM4SF4 TNK2 TRIP10 TYMP WARS1 ZNF488 ZYX

Column: mmc5.xlsx-Sheet1-Table_S4_Signature_related_gene_sets_used_in_myeloid_cells_or_T_cells_analysis_related_to_Figures_4A_and_5A
Genes (89): ACSL1 ACTN1 ADGRG1 AIF1 ANPEP AQP9 ATP2B1 C1orf54 C5AR1 CADM1 CCND1 CCR7 CD27 CD28 CLEC9A CLNK CPNE3 CPVL CX3CR1 DNASE1L3 EEF1B2 EEF1G FCGR3A FCN1 FGFBP2 FLNA FPR1 G0S2 GNLY GZMH HLA-DOB HOPX IDO1 IRF8 LDHB LDLRAP1 LEF1 LGALS1 LYZ MAL MYOM2 NAAA NAMPT NDFIP1 NELL2 NKG7 NOSIP PLAUR PLEK PPIF PRF1 PRSS23 PTGDS RAB7B RGS10 RIPOR2 RPL22 RPL32 RPL34 RPL5 RPS12 RPS13 RPS23 RPS28 RPS3A RPS5 RPS8 RUBCNL S100A12 S100A4 S100A8 S100A9 SELL SH3BGRL3 SHTN1 SLC11A1 SNX3 SPON2 TACSTD2 TCF7 THBD THBS1 TIMP1 TRAF3IP3 TREM1 TTC38 TXNIP WDFY4 XCR1

Column: mmc5.xlsx-Sheet1-Unnamed_1
Genes (94): ACTN1 ADGRG3 AFF3 AIF1 AREG ATP1B3 B3GNT7 BCL2A1 CCL15 CCL20 CCL3 CCL3L3 CCR7 CD1C CD207 CD33 CD38 CD55 CD8B CEBPD CEMIP2 CLEC4A CMTM8 CORO1A COTL1 CREM CXCL2 CXCL3 CXCL8 CXCR5 EEF1B2 EEF1G EIF3L ENHO EREG EZR FAAH2 FAM177A1 FCER1A G0S2 GDI2 GPR183 GRAMD2B GZMA HLA-DQA1 ICAM1 ICOS IER3 IFRD1 IL1B IL7R JAML JUNB KRT86 LEF1 LST1 LZTFL1 NDFIP1 NELL2 NFKBIA NLRP3 PABPC1 PAK1 PASK PIK3R1 PKIB PLAUR PNRC1 PTGS2 PTP4A1 PTPN6 RANBP2 RBKS RPL12 RPL32 RPS12 RPS23 RPS4X RPS8 SAMHD1 SARAF SC5D SELL SH3TC1 SLC2A3 SOCS3 SOD2 SRGN THAP2 USP36 VPS37B WDR74 YPEL5 ZNF331

Column: mmc5.xlsx-Sheet1-Unnamed_2
Genes (91): A2M ADGRG1 ANXA1 C12orf75 C1QA C1QB C1QC C1orf162 C3AR1 CAPG CCL3 CCL3L3 CD163 CD52 CD68 CD8B CDKN1A CSF1R CTSW CX3CR1 CXCR4 DAB2 DNAJB1 EEF1A1 EFHD2 EGR1 F13A1 FCGR2A FCGR2B FCGR3A FGFBP2 FLNA FOLR2 FOS FOSB FTL GNLY GPR183 GPR34 GZMB GZMH GZMK HSPA1B HVCN1 IFITM3 IGFBP4 IL7R ITGB2 ITM2B JUN JUNB KLF6 KLRC1 KLRD1 LGALS1 LGMN LMNA LYVE1 MAFB MCL1 MRC1 MS4A4A MSR1 MYADM NFKBIZ NKG7 NME2 NPC2 PLEK PLTP PRF1 PRSS23 PTGER4 RGCC RIPOR2 RNASE1 RPS24 SELENOP SELL SLCO2B1 SPTSSB STAB1 TCF7 TNFAIP3 TSC22D3 TXNIP VSIG4 XCL1 XCL2 ZFP36 ZFP36L2

Column: mmc5.xlsx-Sheet1-Unnamed_3
Genes (85): ACTB ADGRG1 AFF3 ALOX5AP ANXA5 AREG BATF3 C12orf75 C1QA C1QB C1QC CAPG CCL3L3 CCL5 CD1C CD1E CD2 CD33 CD40LG CD52 CD74 CD8A CD8B CISH CKLF CLEC10A CMC1 COTL1 CPVL CST3 CST7 CTSH CXCR6 DENND2D EFHD2 EIF3L EOMES FCER1A FCGR3A GDI2 GIMAP4 GNLY GPR25 GZMA GZMB GZMK GZMM HCST HLA-DMA HLA-DMB HLA-DPA1 HLA-DPB1 HLA-DQA1 HLA-DQB1 HLA-DRA HLA-DRB1 HLA-DRB5 IL22RA2 IL23R KLF2 KLRB1 KLRC2 KLRG1 LAG3 LGALS3 MAFB MS4A6A NKG7 NPC2 PAK1 PRF1 RBPJ RPL32 RPS12 RPS8 S100A4 SAMD3 SAMHD1 SH3BGRL3 TACSTD2 TMIGD2 TSPAN13 TXNIP VSIG4 WDFY4

Column: mmc5.xlsx-Sheet1-Unnamed_4
Genes (88): A2M ACP5 APOC1 APOE C12orf75 C1QA C1QB C1QC CAPG CCL5 CCR7 CD200 CD7 CD8A CD8B CLIC3 CORO1B CTLA4 CTSB CTSC CTSD CTSZ CXCL13 CXCR3 EGLN3 ENTPD1 FGFBP2 FKBP5 FOSB GK GPNMB GPR15 GZMA GZMB GZMH HAVCR2 HMGB2 HOPX ICA1 ID2 IL3RA IL6ST IRF4 IRF7 ITGA1 ITGAE ITM2A ITM2C JCHAIN JUN KLRC1 KLRD1 KLRF1 KLRG1 LDLRAD4 LEF1 LGMN LILRA4 MAGEH1 NMB NR3C1 PDCD1 PLA2G7 PLD3 PPP1R15A PRDX1 PTGDS RASD1 RBPJ RNF19A RPS23 SEC61B SESN1 SESN3 SLC7A5 SMIM3 SOX4 SRGN TIAM1 TIGIT TMEM176A TMEM176B TOX TOX2 TREM2 TSPAN13 XCL1 XCL2

Column: mmc5.xlsx-Sheet1-Unnamed_5
Genes (96): ALOX5AP ANGPTL4 APOC1 AREG B3GAT1 BCL6 BIRC3 CAPG CCL19 CCL5 CCR7 CD200 CD27 CD52 CD7 CD96 CMC1 COXFA4L3 CSTB CTSD EBI3 ENTPD1 FBP1 FCGR3A FCMR FN1 FOXP3 FSCN1 FXYD5 GPNMB GRSF1 GSTK1 GZMA HOPX IFRD1 IKZF2 IL1RN IL2RA IL32 ITGA1 ITGAE JCHAIN KDM2B KIF2A KIR2DL4 KLRC1 KLRC2 KLRC3 KLRD1 KRT86 LAD1 LAMP3 LDHA LDHB LDLRAD4 LEF1 LTB LYAR MARCKSL1 MARCO MCEMP1 MGLL MIF MKI67 NCCRP1 NDE1 NUB1 OLR1 PDCD1 POGLUT1 RAB9A RASSF4 RCSD1 RETN RGCC RIPOR2 RTKN2 S100A10 S100A4 SAMHD1 SELL SHMT2 SLA2 SMIM3 SOX4 SPP1 STMN1 TBX21 TCF7 TGM2 TLE5 TMIGD2 TMSB10 TRAF3IP3 TXN TYROBP

Column: mmc5.xlsx-Sheet1-Unnamed_6
Genes (95): ADGRG3 ALOX5AP B3GAT1 BATF BCL6 BIRC5 CARD16 CCL5 CCNB2 CCR8 CD36 CD63 CD8A CD8B CDA CDC20 CDKN3 CENPF CLEC12A CSF3R CSTA CTLA4 CX3CR1 CXCL13 CXCR6 DENND2D DNPH1 DUSP4 FCER1G FCN1 FLNA FOXP3 GK GNLY GTSE1 GZMA GZMB GZMH H2AZ1 H2AZ2 HAVCR2 HLA-DQA1 HLA-DRA HLA-DRB1 HMGB1 HMGN2 IFITM3 IL17RA IL2RA IL32 ITGAE KLRG1 LAG3 LAIR2 LAYN LDLRAD4 LST1 LYZ MAGEH1 MKI67 MNDA NCF1 PCLAF PGD PLBD1 PMAIP1 PRSS23 RBP7 RBPJ RGS1 S100A12 S100A8 S100A9 SAT1 SELL STMN1 TALDO1 TBC1D4 TIGIT TK1 TKT TNFRSF18 TNFRSF4 TOP2A TPX2 TTC38 TUBA1B TUBB TYMS UBE2C USP36 VCAM1 VCAN XCL2 ZBTB16

Column: mmc5.xlsx-Sheet1-Unnamed_7
Genes (57): ADGRG3 AIF1 AP1S2 C1QA CALHM6 CD2 CD38 CD3D CD3E CD3G CD7 CD8A CDC42EP2 CLEC4E COTL1 CST3 CST7 CTSS CXCR4 ETS1 FCER1G FCGR3A FCN1 FGL2 GABARAP GNLY GZMA GZMH GZMK HLA-DPA1 HLA-DPB1 HLA-DRA HOPX IFITM1 IL32 IL7R KLF2 KLRB1 LAG3 LGALS2 LST1 LYZ MKI67 NCAM1 PDCD1 PSME2 PTPRCAP RANBP2 RBPJ RPL18A RPS13 RPS23 SPOCK2 SYNE2 TUBA4A TXNIP ZBTB16

Column: mmc5.xlsx-Sheet1-Unnamed_8
Genes (37): AQP3 CD7 CD96 CDKN1C COTL1 CUX1 FCGR3A IFITM2 IFITM3 IL2RG IL7R KIT KLRB1 KRT81 KRT86 LILRB2 LRRC25 LST1 LTB LYN LYPD2 MS4A7 MTSS1 NCOA7 OAS1 PECAM1 RHOC SERPINA1 SPOCK2 TCF7 TCF7L2 TMIGD2 TNFRSF18 TNFRSF25 TNFSF11 WARS1 XCL1

Column: mmc5.xlsx-Sheet1-Unnamed_9
Genes (20): CCL5 CD247 CD7 CLIC3 CST7 CTSW FGFBP2 GNLY GZMA GZMB GZMH GZMM IFITM1 KLRD1 KLRF1 NKG7 PRF1 PTPRCAP S1PR5 SPON2
